Source: Rummagene, which extracts columns of genes from supplementary tables. Genes are given as human symbols even where the study used another organism, and not in the table's order.

Genes (42): BAG6 C12orf57 CFAP69 CLIP3 CNR1 EFNB2 ELOA ENSA GABRB3 GATA6 GHRHR GM2A GMEB2 HIVEP1 HPR HSPA8 KNTC1 LRFN5 LTBP1 MAP2 MKRN1 MYO9B NFATC4 NPM2 NR4A2 NSD2 OXSR1 PCCA POLR3C PPP1CC PPP1R12A RBFOX1 S1PR2 SLC16A7 SLC29A2 SMC5 SNX5 USP48 VCPKMT ZFYVE9 ZMYND11 ZNF311
Column: media-5.xlsx-S3_Luciferase_Reporter_Assay-SYMBOL
Caption: measures from the MPRA, drawing from both the proband and sibling control mutations (see **Supplemental Table 3**)

Genes (38): BAG6 C12orf57 CLIP3 CNR1 EFNB2 ELOA ENSA GABRB3 GATA6 GHRHR GM2A GMEB2 HIVEP1 HPR HSPA8 KNTC1 LTBP1 MAP2 MKRN1 MYO9B NFATC4 NSD2 OXSR1 PCCA POLR3C PPP1CC PPP1R12A RBFOX1 S1PR2 SLC16A7 SLC29A2 SMC5 SNX5 USP48 VCPKMT ZFYVE9 ZMYND11 ZNF311
Column: media-5.xlsx-S3_Luciferase_Reporter_Assay-Fig3_Label
Caption: measures from the MPRA, drawing from both the proband and sibling control mutations (see **Supplemental Table 3**)

Genes (1058): A1CF AARS1 ABAT ABCB9 ABCG4 ABHD14A ABI3BP ACACB ACAD11 ACER3 ACSL1 ACTC1 ACTR2 ACTRT3 ACVR1 ACYP2 ADAM32 ADAMTS3 ADAMTSL1 ADAMTSL4 ADCY7 ADGRE3 ADGRG1 ADM2 ADPGK ADRA2A ADTRP AGPAT3 AGRN AHSP AJAP1 AKAP10 ALDH3B2 ALDOA ALDOC ALG12 ALMS1 ALPK3 AMDHD1 AMFR AMIGO2 AMZ2 ANK3 ANKHD1 ANKRD11 ANKS1B ANO2 ANO4 ANP32B ANP32E ANXA2 ANXA6 AP3B1 APBA3 APEH APOC4 APOL1 APTX AQP4 ARAP1 ARHGEF7 ARID1B ARL10 ARL14EP ARMC8 ARPC1B ARRB2 ARVCF AS3MT ASCL5 ASPM ATM ATP1A1 ATP5F1A ATP6V1A ATP6V1C2 ATP8B1 ATXN2 ATXN7 ATXN7L3 AUTS2 AXDND1 BACH1 BAG6 BANF1 BAZ2B BBS2 BCL11A BDKRB2 BEST3 BFAR BHLHE22 BIRC2 BMP10 BMPR1A BNC2 BNIP2 BOLL BPIFC BRD2 BRSK1 BRSK2 BTG3 BTNL8 BTNL9 BUD31 C12orf57 C1QTNF1 C1orf146 C6 C6orf89 C8orf34 CACYBP CADPS CALD1 CALHM2 CALN1 CAMK2A CAMK2D CAMKK1 CANX CAPN12 CAPN7 CAPNS1 CARMIL2 CASP4 CAST CBFA2T2 CCAR2 CCDC112 CCDC117 CCDC14 CCDC80 CCDC83 CCDC92 CCN6 CCNB2 CCNY CCR4 CD27 CDC42BPB CDH20 CDH5 CDIPT CDON CDS1 CECR2 CENPE CEP112 CEP41 CEP57 CEP68 CERS4 CETN3 CFAP20DC CFAP65 CFAP69 CFL1 CHD1 CHLSN CHMP2A CHPF CHRM2 CHRNA3 CHRNB3 CHRNB4 CHST11 CHST4 CHST5 CHSY3 CIB2 CIBAR1 CIMAP1D CIMIP6 CITED2 CKAP2 CLCA2 CLDN23 CLDN4 CLEC3B CLIP3 CLN3 CLRN2 CMIP CNOT4 CNR1 CNTN2 COA1 COBL COL10A1 COL12A1 COL13A1 COMT COP1 COPZ1 CORO1A CPA4 CPSF6 CREBRF CRHR2 CRISPLD2 CRYM CRYZ CRYZL1 CSDC2 CSDE1 CSNK1G2 CTBP1 CTNNA2 CTSB CTSF CUL3 CUL4A CXCR5 CXCR6 CXXC5 CYFIP2 CYP26A1 CYP26B1 CYTH1 CYYR1 DAXX DBP DCAKD DCLK2 DCLRE1C DCPH1 DDB1 DDB2 DDR1 DDX19B DECR1 DHRS9 DHX37 DHX58 DIABLO DIAPH1 DLG2 DMRTA2 DMTF1 DNAAF5 DNAH14 DNAH9 DNAJB11 DNAJB13 DNAJB5 DNAJB6 DNAJB8 DNAJC28 DNAJC7 DNASE1 DOCK5 DOK4 DRC12 DRD1 DSC2 DTNA DYNC1LI2 DYNC2H1 EBF2 ECHDC3 ECSIT ECT2 EDNRB EEA1 EEF2 EFHC1 EFHD2 EFNB2 EGFL7 EIF4A2 EIF4A3 EIF4ENIF1 EIF4G3 EIF5 ELAVL1 ELFN2 ELOA ELOVL6 EML1 ENDOV ENSA EOGT EP300 EPAS1 EPB41L1 EPB41L2 EPHX2 EPOP EPS8 ERCC1 ERI3 ERMP1 ERO1A ERVFRD-1 ESCO1 ESRRA ETS2 ETV3 EVL EXTL2 FADS3 FAM107A FAM3C FAM90A1 FASTKD5 FBLL1 FBN3 FBRS FBXL17 FBXL19 FBXO42 FBXO46 FBXO9 FCER2 FEM1B FEV FGF19 FGFR2 FGGY FIZ1 FLAD1 FRS3 FUBP3 FYCO1 FZR1 G3BP1 G3BP2 GAB1 GABRA1 GABRA5 GABRB3 GATA6 GCH1 GCNT3 GET3 GFI1B GHRHR GHRL GJC1 GLB1L3 GLIS2 GLRB GLRX2 GM2A GMEB2 GNA13 GNAO1 GNG7 GPAT4 GPBP1 GPC1 GPR63 GPX3 GRIK4 GRINA GRWD1 GSDMD GSE1 GSTM4 GTF2A2 GTF2E1 GTF2F1 GULP1 H3-3B HACD3 HADH HAPSTR1 HDAC11 HDAC4 HDAC9 HDGFL2 HECTD2 HGD HHAT HINFP HIVEP1 HOMER3 HOXB4 HOXC11 HPR HPS4 HRCT1 HRH2 HS3ST5 HSD17B13 HSD17B2 HSP90B1 HSPA5 HSPA8 HSPB8 HSPBP1 HTR4 HYAL2 IARS1 ICA1L IFI27 IFI35 IGF1R IK IKZF3 IL12RB1 IL15 IL19 IL2RA IL33R IL7R IMPA1 IMPDH2 ING5 INIP INPP5E INTS11 INTS13 IQCJ-SCHIP1 IRF2BPL IRF6 IRX3 ISL1 ISLR2 ITGA5 ITGAL ITGB1 ITGB8 ITSN2 JADE2 JAGN1 JPH4 KAT6A KCNAB2 KCNJ12 KCNJ15 KCNJ16 KCNN2 KCTD3 KDM5B KIAA0319L KIF6 KIRREL1 KIRREL3 KITLG KLF13 KLF3 KLHL2 KLHL21 KLHL26 KLHL8 KLK10 KLRD1 KMT2E KNTC1 KPNA2 KPNA3 KPNA4 KRAS KRT8 KRTAP5-1 LAG3 LCP1 LDLRAD4 LEF1 LEKR1 LENG8 LEUTX LGALS3BP LGALS8 LHX3 LINGO1 LIPA LNX1 LNX2 LONP1 LONRF1 LPIN1 LRFN2 LRFN5 LRMDA LRRC2 LRRC38 LRRC4C LRRC8D LRRC8E LRRTM4 LRTOMT LSM6 LSM8 LSP1 LTB4R LTBP1 LTBP2 LZTFL1 LZTS2 MAD1L1 MAL2 MAN1A2 MAP1LC3B MAP2 MAP2K5 MAP3K11 MATK MATR3 MAVS MAZ MB MCCC1 MCM4 MCM7 MCM9 MDGA1 MED7 MEF2C MEPCE MFAP5 MFSD6 MIB2 MIS18BP1 MKNK2 MKRN1 MLIP MLPH MLXIP MMP25 MNS1 MOB3C MOCS2 MPDZ MPP7 MRFAP1 MRM1 MRPL18 MRPL34 MRPL48 MRPS9 MSH2 MSH6 MTA3 MTCL1 MTFR1L MTRES1 MTUS2 MUC7 MYADM MYBPC1 MYG1 MYO3A MYO5C MYO9B MYOCOS MYZAP N4BP1 N4BP3 NAA40 NAALAD2 NADSYN1 NAP1L4 NAPEPLD NAPRT NAT1 NAV1 NBR1 NCAPD2 NDRG2 NDST4 NDUFA7 NDUFA9 NECAB1 NECAP1 NEIL2 NFATC4 NFIB NFKB1 NFKBID NFS1 NIN NINJ2 NKD1 NOL4 NOS1 NPC1 NPM2 NPY NPY1R NR2E3 NR4A2 NR5A2 NRBP1 NRG1 NRXN1 NRXN3 NSD2 NTN5 NUDT4 NUFIP1 NUP43 NUP93 NUTF2 NWD1 OLIG2 OOSP2 OR10A6 OR10H1 OR1L8 OR2B11 OR2J1 OR4D10 OR52A1 OR7C1 OSBPL5 OTULIN OXR1 OXSR1 P2RX6 P2RY12 P2RY2 PALS1 PAX9 PAXBP1 PBRM1 PCCA PCDH10 PCK1 PDE3B PDE4B PDE7A PDZRN3 PEX5L PFN2 PHAX PHF5A PHLDA1 PIAS2 PIGF PIK3AP1 PIK3R1 PIM3 PJVK PLAGL1 PLCL1 PLCL2 PLEKHA3 PLEKHB2 PLEKHF2 PLEKHG3 PLEKHO1 PLK5 PLSCR3 PLXNA4 POC1B POGK POGLUT3 POLD3 POLE2 POLE4 POLI POLR3C POPDC3 POR POU2AF2 PPDPFL PPFIA4 PPM1D PPP1CB PPP1CC PPP1R12A PPP1R12B PPP1R15B PPP1R3D PPP1R9A PPP1R9B PPP2R2B PRDM6 PRKAR1A PRKAR2A PRKCD PRKCG PRLHR PRMT2 PROS1 PRPF18 PRR11 PRR13 PRR5 PSEN2 PSG11 PSKH1 PSMD2 PSME3IP1 PSMG4 PTCH1 PTGES3 PTPN3 PTPRE PTPRJ PTPRM PTTG1IP PUSL1 PYHIN1 QRICH1 RAB2A RAB30 RAB40C RAB5A RAB6B RAD21 RAI1 RANBP3L RAP2B RAPGEF2 RAPGEF5 RARA RASEF RASGEF1A RBBP8 RBFOX1 RBM17 RBM25 RBM38 RBM47 RBMXL2 RCHY1 RDH10 RDH13 RDX RETREG2 RGMB RGS19 RGS5 RHBDD1 RHOA RHOB RHOBTB3 RIGI RIMKLB RIPOR3 RMDN2 RNASET2 RNF19A RNF34 RNF43 RNF6 RNPC3 ROBO3 ROGDI RPL17 RPL18A RPL27A RPL37A RPN1 RPP14 RPS10 RPS6 RPS6KA1 RPS6KA5 RPSA RSBN1L RSPH3 RSPO1 RUFY4 S100A2 S1PR2 SAMD4B SAR1B SASH1 SATB1 SAXO1 SBNO2 SCAF11 SCAMP3 SCAND1 SCAPER SCARB2 SCGB2B2 SCNN1A SCNN1D SCOC SCYL1 SDHAF3 SEC11A SEC24D SEMA4D SEPHS2 SERINC2 SERPINB6 SERPINE2 SETD2 SGK1 SH2D3C SH3BP4 SIDT2 SIMC1 SIPA1L1 SIRT1 SLC10A2 SLC14A1 SLC16A14 SLC16A7 SLC19A2 SLC22A7 SLC25A17 SLC25A19 SLC25A29 SLC26A2 SLC26A7 SLC27A6 SLC29A2 SLC2A11 SLC2A14 SLC31A2 SLC35A4 SLC35H1 SLC38A10 SLC38A2 SLC38A4 SLC39A12 SLC3A2 SLC41A3 SLC4A3 SLC52A1 SLC6A1 SLC6A4 SLC8A1 SLC8B1 SLCO1A2 SLFN12L SLFN5 SLFNL1 SLITRK3 SMARCA4 SMC5 SMIM5 SNAP23 SNRNP40 SNRPN SNX33 SNX5 SOAT1 SOBP SOCS2 SOHLH2 SOWAHB SOX4 SP1 SPAAR SPATS2L SPECC1L SPMAP2 SPON2 SPRED1 SPRED2 SRA1 SRD5A3 SRM SRP54 SRPK1 SRRM1 SRRM2 SSRP1 SSUH2 SSX2IP ST8SIA2 STAMBPL1 STATH STING1 STK11 STK25 STK36 STKLD1 STOML3 STRA6 STX4 STXBP6 STYX SULT1B1 SYMPK SYNE1 SYNPO SYT16 SYT5 SYTL2 TAF10 TAF1B TAF4B TAFA2 TAOK2 TAOK3 TAPBPL TAS2R8 TBC1D5 TBC1D7 TBCEL TCF20 TCF21 TCF4 TCF7L2 TCFL5 TCN2 TENT4A TEX9 TFEB TFG TGIF1 TGIF2 TGM2 THRA THSD7B THYN1 TIGD2 TIMM10 TIPE3 TIRAP TJAP1 TLCD3A TLX1 TMED3 TMEM106B TMEM123 TMEM128 TMEM132D TMEM14C TMEM165 TMEM183A TMEM200A TMEM200C TMEM205 TMEM235 TMEM243 TMEM250 TMEM63C TMEM64 TMOD3 TMPO TNFRSF11B TOLLIP TOM1L1 TOP1 TPD52L3 TPM4 TPP1 TRA2A TRABD2A TRAP1 TRIM2 TRIM3 TRIM5 TRIM56 TRMO TRMT10B TRMU TRNT1 TRPS1 TRPV3 TSC22D2 TSPAN4 TSTD2 TTLL12 TUBA1B TXNDC16 TXNL1 TXNRD2 TYR TYSND1 UBE2C UBE2D2 UBE2G1 UBE2I UBE2K UBE2L5 UBE2L6 UBE2M UBE2Q2 UBE2S UBTF UGDH UNC79 USH2A USP2 USP25 USP36 USP37 USP48 UTP18 UTS2B VAMP1 VANGL1 VAT1 VCPKMT VDAC2 VEZF1 VGLL4 VIPR2 VPS36 VSNL1 VSX2 VTN VWC2 VWCE WDR1 WDR20 WDR45B WDR46 WDR55 WDR59 WDR74 WIPI2 WRAP53 XKR7 YPEL4 ZBED4 ZBTB20 ZBTB4 ZBTB7C ZDHHC21 ZER1 ZFAND4 ZFP36 ZFP36L1 ZFPM2 ZFYVE9 ZMYND11 ZMYND8 ZNF146 ZNF177 ZNF200 ZNF248 ZNF256 ZNF26 ZNF267 ZNF311 ZNF32 ZNF334 ZNF366 ZNF432 ZNF433 ZNF438 ZNF503 ZNF514 ZNF529 ZNF558 ZNF559 ZNF570 ZNF571 ZNF585A ZNF644 ZNF672 ZNF677 ZNF687 ZNF706 ZNF724 ZNF747 ZNF800 ZNF821 ZNF841 ZP2 ZP3 ZRANB3 ZSCAN23 ZSCAN30 ZSWIM8
Column: media-1.xlsx-S1_1_All_Anotated_Mutations-SYMBOL
Caption: The reporter sequence for each allele was tagged with ten unique 10 bp barcodes (**Supplemental Table 1**)

Genes (1062): A1CF AARS1 ABAT ABCB9 ABCG4 ABHD14A ABI3BP ACACB ACAD11 ACER3 ACSL1 ACTC1 ACTR2 ACTRT3 ACVR1 ACYP2 ADAM32 ADAMTS3 ADAMTSL1 ADAMTSL4 ADCY7 ADGRE3 ADGRG1 ADM2 ADPGK ADRA2A ADTRP AGPAT3 AGRN AHSP AJAP1 AKAP10 ALDH3B2 ALDOA ALDOC ALG12 ALMS1 ALPK3 AMDHD1 AMFR AMIGO2 AMZ2 ANK3 ANKHD1 ANKRD11 ANKS1B ANO2 ANO4 ANP32B ANP32E ANXA2 ANXA6 AP3B1 APBA3 APEH APOC4 APOL1 APTX AQP4 ARAP1 ARHGEF7 ARID1B ARL10 ARL14EP ARMC8 ARPC1B ARRB2 ARVCF AS3MT ASCL5 ASPM ATM ATP1A1 ATP5F1A ATP6V1A ATP6V1C2 ATP8B1 ATXN2 ATXN7 ATXN7L3 AUTS2 AXDND1 BACH1 BAG6 BANF1 BAZ2B BBS2 BCL11A BDKRB2 BEST3 BFAR BHLHE22 BIRC2 BMP10 BMPR1A BNC2 BNIP2 BOLL BPIFC BRD2 BRSK1 BRSK2 BTG3 BTNL8 BTNL9 BUD31 C12orf57 C1QTNF1 C1orf146 C6 C6orf89 C8orf34 CACYBP CADPS CALD1 CALHM2 CALN1 CAMK2A CAMK2D CAMKK1 CANX CAPN12 CAPN7 CAPNS1 CARMIL2 CASP4 CAST CBFA2T2 CCAR2 CCDC112 CCDC117 CCDC14 CCDC80 CCDC83 CCDC92 CCN6 CCNB2 CCNY CCR4 CD27 CDC42BPB CDH20 CDH5 CDIPT CDON CDS1 CECR2 CENPE CEP112 CEP41 CEP57 CEP68 CERS4 CETN3 CFAP20DC CFAP65 CFAP69 CFL1 CHD1 CHLSN CHMP2A CHPF CHRM2 CHRNA3 CHRNB3 CHRNB4 CHST11 CHST4 CHST5 CHSY3 CIB2 CIBAR1 CIMAP1D CIMIP6 CITED2 CKAP2 CLCA2 CLDN23 CLDN4 CLEC3B CLIP3 CLN3 CLRN2 CMIP CNOT4 CNR1 CNTN2 COA1 COBL COL10A1 COL12A1 COL13A1 COMT COP1 COPZ1 CORO1A CPA4 CPSF6 CREBRF CRHR2 CRISPLD2 CRYM CRYZ CRYZL1 CSDC2 CSDE1 CSNK1G2 CTBP1 CTNNA2 CTSB CTSF CUL3 CUL4A CXCR5 CXCR6 CXXC5 CYFIP2 CYP26A1 CYP26B1 CYTH1 CYYR1 DAXX DBP DCAKD DCLK2 DCLRE1C DCPH1 DDB1 DDB2 DDR1 DDX19B DECR1 DHRS9 DHX37 DHX58 DIABLO DIAPH1 DLG2 DMRTA2 DMTF1 DNAAF5 DNAH14 DNAH9 DNAJB11 DNAJB13 DNAJB5 DNAJB6 DNAJB8 DNAJC28 DNAJC7 DNASE1 DOCK5 DOK4 DRC12 DRD1 DSC2 DTNA DYNC1LI2 DYNC2H1 EBF2 ECHDC3 ECSIT ECT2 EDNRB EEA1 EEF2 EFHC1 EFHD2 EFNA4-EFNA3 EFNB2 EGFL7 EIF4A2 EIF4A3 EIF4ENIF1 EIF4G3 EIF5 ELAVL1 ELFN2 ELOA ELOVL6 EML1 ENDOV ENSA EOGT EP300 EPAS1 EPB41L1 EPB41L2 EPHX2 EPOP EPS8 ERCC1 ERI3 ERMP1 ERO1A ERVFRD-1 ESCO1 ESRRA ETS2 ETV3 EVL EXTL2 FADS3 FAM107A FAM3C FAM90A1 FASTKD5 FBLL1 FBN3 FBRS FBXL17 FBXL19 FBXO42 FBXO46 FBXO9 FCER2 FEM1B FEV FGF19 FGFR2 FGGY FIZ1 FLAD1 FRS3 FUBP3 FYCO1 FZR1 G3BP1 G3BP2 GAB1 GABRA1 GABRA5 GABRB3 GATA6 GCH1 GCNT3 GET3 GFI1B GHRHR GHRL GJC1 GLB1L3 GLIS2 GLRB GLRX2 GM2A GMEB2 GNA13 GNAO1 GNG7 GPAT4 GPBP1 GPC1 GPR63 GPX3 GRIK4 GRINA GRWD1 GSDMD GSE1 GSTM4 GTF2A2 GTF2E1 GTF2F1 GULP1 H3-3B HACD3 HADH HAPSTR1 HDAC11 HDAC4 HDAC9 HDGFL2 HECTD2 HGD HHAT HINFP HIVEP1 HOMER3 HOXB4 HOXC11 HPR HPS4 HRCT1 HRH2 HS3ST5 HSD17B13 HSD17B2 HSP90B1 HSPA5 HSPA8 HSPB8 HSPBP1 HTR4 HYAL2 IARS1 ICA1L IFI27 IFI35 IGF1R IK IKZF3 IL12RB1 IL15 IL19 IL2RA IL33R IL7R IMPA1 IMPDH2 ING5 INIP INPP5E INTS11 INTS13 IQCJ-SCHIP1 IRF2BPL IRF6 IRX3 ISL1 ISLR2 ITGA5 ITGAL ITGB1 ITGB8 ITSN2 JADE2 JAGN1 JPH4 KAT6A KCNAB2 KCNJ12 KCNJ15 KCNJ16 KCNN2 KCTD3 KDM5B KIAA0319L KIF6 KIRREL1 KIRREL3 KITLG KLF13 KLF3 KLHL2 KLHL21 KLHL26 KLHL8 KLK10 KLRD1 KMT2E KNTC1 KPNA2 KPNA3 KPNA4 KRAS KRT8 KRTAP5-1 LAG3 LCP1 LDLRAD4 LEF1 LEKR1 LENG8 LEUTX LGALS3BP LGALS8 LHX3 LINGO1 LIPA LNX1 LNX2 LOC122394732 LONP1 LONRF1 LPIN1 LRFN2 LRFN5 LRMDA LRRC2 LRRC38 LRRC4C LRRC51 LRRC8D LRRC8E LRRTM4 LSM6 LSM8 LSP1 LTB4R LTBP1 LTBP2 LZTFL1 LZTS2 MAD1L1 MAL2 MAN1A2 MAP1LC3B MAP2 MAP2K5 MAP3K11 MATK MATR3 MAVS MAZ MB MCCC1 MCM4 MCM7 MCM9 MDGA1 MED7 MEF2C MEPCE MFAP5 MFSD6 MIB2 MIS18BP1 MKNK2 MKRN1 MLIP MLPH MLXIP MMP25 MNS1 MOB3C MOCS2 MPDZ MPP7 MRFAP1 MRM1 MRPL18 MRPL34 MRPL48 MRPS9 MSH2 MSH6 MTA3 MTCL1 MTFR1L MTRES1 MTUS2 MUC7 MYADM MYBPC1 MYG1 MYO3A MYO5C MYO9B MYOCOS MYZAP N4BP1 N4BP3 NAA40 NAALAD2 NADSYN1 NAP1L4 NAPEPLD NAPRT NAT1 NAV1 NBR1 NCAPD2 NDRG2 NDST4 NDUFA7 NDUFA9 NECAB1 NECAP1 NEIL2 NFATC4 NFIB NFKB1 NFKBID NFS1 NIN NINJ2 NKD1 NOL4 NOS1 NPC1 NPM2 NPY NPY1R NR2E3 NR4A2 NR5A2 NRBP1 NRG1 NRXN1 NRXN3 NSD2 NTN5 NUDT4 NUFIP1 NUP43 NUP93 NUTF2 NWD1 OLIG2 OOSP2 OR10A6 OR10H1 OR1L8 OR2B11 OR2J1 OR4D10 OR52A1 OR7C1 OSBPL5 OTULIN OXR1 OXSR1 P2RX6 P2RY12 P2RY2 PALS1 PALS2 PAX9 PAXBP1 PBRM1 PCCA PCDH10 PCK1 PDE3B PDE4B PDE7A PDZRN3 PEX5L PFN2 PHAX PHF5A PHLDA1 PIAS2 PIGF PIK3AP1 PIK3R1 PIM3 PJVK PLAGL1 PLCL1 PLCL2 PLEKHA3 PLEKHB2 PLEKHF2 PLEKHG3 PLEKHO1 PLK5 PLSCR3 PLXNA4 POC1B POGK POGLUT3 POLD3 POLE2 POLE4 POLI POLR3C POPDC3 POR POU2AF2 PPDPFL PPFIA4 PPM1D PPP1CB PPP1CC PPP1R12A PPP1R12B PPP1R15B PPP1R3D PPP1R9A PPP1R9B PPP2R2B PRDM6 PRKAR1A PRKAR2A PRKCD PRKCG PRLHR PRMT2 PROS1 PRPF18 PRR11 PRR13 PRR33 PRR5 PSEN2 PSG11 PSKH1 PSMD2 PSME3IP1 PSMG4 PTCH1 PTGES3 PTPN3 PTPRE PTPRJ PTPRM PTTG1IP PUSL1 PYHIN1 QRICH1 RAB2A RAB30 RAB40C RAB5A RAB6B RAD21 RAI1 RANBP3L RAP2B RAPGEF2 RAPGEF5 RARA RASEF RASGEF1A RBBP8 RBFOX1 RBM17 RBM25 RBM38 RBM47 RBMXL2 RCHY1 RDH10 RDH13 RDX RETREG2 RGMB RGS19 RGS5 RHBDD1 RHOA RHOB RHOBTB3 RIGI RIMKLB RIPOR3 RMDN2 RNASET2 RNF19A RNF34 RNF43 RNF6 RNPC3 ROBO3 ROGDI RPL17 RPL18A RPL27A RPL37A RPN1 RPP14 RPS10 RPS6 RPS6KA1 RPS6KA5 RPSA RSBN1L RSPH3 RSPO1 RUFY4 S100A2 S1PR2 SAMD4B SAR1B SASH1 SATB1 SAXO1 SBNO2 SCAF11 SCAMP3 SCAND1 SCAPER SCARB2 SCGB2B2 SCNN1A SCNN1D SCOC SCYL1 SDHAF3 SEC11A SEC24D SEMA4D SEPHS2 SEPTIN12 SERINC2 SERPINB6 SERPINE2 SETD2 SGK1 SH2D3C SH3BP4 SIDT2 SIMC1 SIPA1L1 SIRT1 SLC10A2 SLC14A1 SLC16A14 SLC16A7 SLC19A2 SLC22A7 SLC25A17 SLC25A19 SLC25A29 SLC26A2 SLC26A7 SLC27A6 SLC29A2 SLC2A11 SLC2A14 SLC31A2 SLC35H1 SLC38A10 SLC38A2 SLC38A4 SLC39A12 SLC3A2 SLC41A3 SLC4A3 SLC52A1 SLC6A1 SLC6A4 SLC8A1 SLC8B1 SLCO1A2 SLFN12L SLFN5 SLFNL1 SLITRK3 SMARCA4 SMC5 SMIM32 SMIM5 SNAP23 SNRNP40 SNRPN SNX33 SNX5 SOAT1 SOBP SOCS2 SOHLH2 SOWAHB SOX4 SP1 SPAAR SPATS2L SPECC1L SPMAP2 SPON2 SPRED1 SPRED2 SRA1 SRD5A3 SRM SRP54 SRPK1 SRRM1 SRRM2 SSRP1 SSUH2 SSX2IP ST8SIA2 STAMBPL1 STATH STING1 STK11 STK25 STK36 STKLD1 STOML3 STRA6 STX4 STXBP6 STYX SULT1B1 SYMPK SYNE1 SYNPO SYT16 SYT5 SYTL2 TAF10 TAF1B TAF4B TAFA2 TAOK2 TAOK3 TAPBPL TAS2R8 TBC1D5 TBCEL TCF20 TCF21 TCF4 TCF7L2 TCFL5 TCN2 TENT4A TEX9 TFEB TFG TGIF1 TGIF2 TGM2 THRA THSD7B THYN1 TIGD2 TIMM10 TIPE3 TIRAP TJAP1 TLCD3A TLX1 TMED3 TMEM106B TMEM123 TMEM128 TMEM132D TMEM14C TMEM165 TMEM183A TMEM200A TMEM200C TMEM205 TMEM235 TMEM243 TMEM250 TMEM63C TMEM64 TMOD3 TMPO TNFRSF11B TOLLIP TOM1L1 TOP1 TPD52L3 TPM4 TPP1 TRA2A TRABD2A TRAP1 TRIM2 TRIM3 TRIM5 TRIM56 TRMO TRMT10B TRMU TRNT1 TRPS1 TRPV3 TSC22D2 TSPAN4 TSTD2 TTLL12 TUBA1B TXNDC16 TXNL1 TXNRD2 TYR TYSND1 UBE2C UBE2D2 UBE2G1 UBE2I UBE2K UBE2L5 UBE2L6 UBE2M UBE2Q2 UBE2S UBTF UGDH UNC79 USH2A USP2 USP25 USP36 USP37 USP48 UTP18 UTS2B VAMP1 VANGL1 VAT1 VCPKMT VDAC2 VEZF1 VGLL4 VIPR2 VPS36 VSNL1 VSX2 VTN VWC2 VWCE WDR1 WDR20 WDR45B WDR46 WDR55 WDR59 WDR74 WIPI2 WRAP53 XKR7 YPEL4 ZBED4 ZBTB20 ZBTB4 ZBTB7C ZDHHC21 ZER1 ZFAND4 ZFP36 ZFP36L1 ZFPM2 ZFYVE9 ZMYND11 ZMYND8 ZNF146 ZNF177 ZNF200 ZNF248 ZNF256 ZNF26 ZNF267 ZNF311 ZNF32 ZNF334 ZNF366 ZNF432 ZNF433 ZNF438 ZNF503 ZNF514 ZNF529 ZNF558 ZNF559 ZNF570 ZNF571 ZNF585A ZNF644 ZNF672 ZNF677 ZNF687 ZNF706 ZNF724 ZNF747 ZNF800 ZNF821 ZNF841 ZP2 ZP3 ZRANB3 ZSCAN23 ZSCAN30 ZSWIM8
Column: media-1.xlsx-S1_1_All_Anotated_Mutations-Gene
Caption: The reporter sequence for each allele was tagged with ten unique 10 bp barcodes (**Supplemental Table 1**)

Genes (923): A1CF AARS1 ABCB9 ABCG4 ABHD14A ABI3BP ACACB ACAD11 ACER3 ACSL1 ACTRT3 ACVR1 ACYP2 ADAM32 ADAMTS3 ADAMTSL1 ADAMTSL4 ADCY7 ADGRE3 ADGRG1 ADPGK ADRA2A ADTRP AGPAT3 AGRN AHSP AJAP1 AKAP10 ALDH3B2 ALDOC ALG12 ALMS1 ALPK3 AMDHD1 AMFR AMIGO2 ANKHD1 ANKRD11 ANKS1B ANO2 ANP32E ANXA2 ANXA6 AP3B1 APBA3 APEH APOC4 APTX AQP4 ARAP1 ARHGEF7 ARID1B ARL10 ARL14EP ARMC8 ARPC1B ARRB2 AS3MT ATM ATP1A1 ATP5F1A ATP6V1A ATP6V1C2 ATP8B1 ATXN2 ATXN7 ATXN7L3 AUTS2 AXDND1 BACH1 BAG6 BANF1 BAZ2B BBS2 BCL11A BDKRB2 BEST3 BFAR BHLHE22 BIRC2 BMP10 BMPR1A BNC2 BRD2 BRSK1 BRSK2 BTG3 BTNL8 BTNL9 C12orf57 C1QTNF1 C1orf146 C6 C6orf89 C8orf34 CACYBP CADPS CALD1 CALHM2 CALN1 CAMK2A CAMK2D CAMKK1 CANX CAPN12 CAPN7 CARMIL2 CASP4 CAST CBFA2T2 CCDC112 CCDC14 CCDC80 CCDC83 CCDC92 CCN6 CCNB2 CCNY CCR4 CD27 CDC42BPB CDH20 CDH5 CDIPT CDON CDS1 CENPE CEP112 CEP41 CEP57 CEP68 CERS4 CETN3 CFAP20DC CFAP69 CFL1 CHD1 CHMP2A CHPF CHRM2 CHRNA3 CHRNB3 CHRNB4 CHST11 CHST4 CHST5 CHSY3 CIB2 CIBAR1 CIMAP1D CIMIP6 CITED2 CKAP2 CLDN23 CLDN4 CLEC3B CLIP3 CLN3 CLRN2 CMIP CNOT4 CNR1 CNTN2 COA1 COBL COL10A1 COL12A1 COL13A1 COP1 COPZ1 CORO1A CPSF6 CREBRF CRHR2 CRISPLD2 CRYM CRYZ CRYZL1 CSDE1 CSNK1G2 CTNNA2 CTSB CTSF CUL3 CUL4A CXCR5 CXCR6 CXXC5 CYFIP2 CYP26A1 CYP26B1 CYTH1 CYYR1 DAXX DBP DCAKD DCLK2 DCLRE1C DDB1 DDB2 DDR1 DDX19B DECR1 DHX37 DHX58 DIAPH1 DLG2 DMRTA2 DMTF1 DNAAF5 DNAH14 DNAH9 DNAJB5 DNAJB6 DNAJB8 DNAJC28 DNAJC7 DNASE1 DOK4 DRC12 DSC2 DTNA DYNC1LI2 DYNC2H1 EBF2 ECHDC3 ECSIT ECT2 EDNRB EEA1 EEF2 EFHC1 EFHD2 EFNA4-EFNA3 EFNB2 EGFL7 EIF4A2 EIF4A3 EIF4G3 EIF5 ELAVL1 ELFN2 ELOA ELOVL6 EML1 ENDOV ENSA EOGT EPAS1 EPB41L2 EPHX2 EPOP ERCC1 ERI3 ERMP1 ERO1A ERVFRD-1 ESCO1 ESRRA ETV3 EVL EXTL2 FAM107A FAM3C FAM90A1 FASTKD5 FBN3 FBRS FBXL19 FBXO42 FBXO46 FBXO9 FCER2 FEM1B FEV FGF19 FGFR2 FGGY FIZ1 FLAD1 FUBP3 FZR1 G3BP2 GAB1 GABRA1 GABRA5 GABRB3 GATA6 GCH1 GCNT3 GET3 GFI1B GHRHR GHRL GJC1 GLB1L3 GLIS2 GLRB GLRX2 GM2A GMEB2 GNA13 GNG7 GPAT4 GPBP1 GPC1 GPR63 GPX3 GRIK4 GRINA GRWD1 GSDMD GSE1 GSTM4 GTF2A2 GTF2E1 GTF2F1 GULP1 HACD3 HADH HAPSTR1 HDAC11 HDAC4 HDAC9 HDGFL2 HECTD2 HGD HHAT HINFP HIVEP1 HOMER3 HOXB4 HOXC11 HPR HPS4 HRCT1 HRH2 HS3ST5 HSD17B13 HSD17B2 HSP90B1 HSPA5 HSPA8 HSPB8 HSPBP1 HTR4 HYAL2 ICA1L IFI27 IFI35 IGF1R IK IL12RB1 IL15 IL2RA IL33R IL7R IMPDH2 INIP INPP5E INTS11 IRF2BPL IRF6 IRX3 ISL1 ISLR2 ITGA5 ITGAL ITGB1 ITGB8 ITSN2 JPH4 KAT6A KCNAB2 KCNJ12 KCNJ15 KCNJ16 KCNN2 KDM5B KIAA0319L KIF6 KIRREL3 KITLG KLF13 KLF3 KLHL2 KLHL21 KLHL26 KLHL8 KLK10 KLRD1 KMT2E KNTC1 KPNA2 KPNA3 KRAS KRT8 KRTAP5-1 LAG3 LCP1 LEF1 LEKR1 LENG8 LEUTX LGALS3BP LGALS8 LHX3 LINGO1 LIPA LNX1 LNX2 LOC122394732 LONP1 LONRF1 LPIN1 LRFN2 LRFN5 LRMDA LRRC2 LRRC38 LRRC4C LRRC51 LRRC8D LRRC8E LRRTM4 LSM6 LSM8 LSP1 LTB4R LTBP1 LTBP2 LZTFL1 LZTS2 MAD1L1 MAL2 MAN1A2 MAP1LC3B MAP2 MAP2K5 MAP3K11 MATK MATR3 MAZ MB MCCC1 MCM4 MCM9 MDGA1 MED7 MEF2C MEPCE MFAP5 MFSD6 MIB2 MIS18BP1 MKNK2 MKRN1 MLIP MLPH MLXIP MMP25 MNS1 MOB3C MOCS2 MPDZ MPP7 MRFAP1 MRM1 MRPL18 MRPL34 MRPL48 MRPS9 MSH2 MSH6 MTA3 MTCL1 MTFR1L MTRES1 MUC7 MYADM MYBPC1 MYG1 MYO3A MYO5C MYO9B MYOCOS MYZAP N4BP1 N4BP3 NAA40 NAALAD2 NADSYN1 NAP1L4 NAPEPLD NAPRT NAT1 NAV1 NBR1 NCAPD2 NDUFA7 NDUFA9 NECAP1 NEIL2 NFATC4 NFIB NFKB1 NFKBID NFS1 NIN NINJ2 NKD1 NOL4 NOS1 NPC1 NPM2 NPY1R NR2E3 NR4A2 NR5A2 NRBP1 NRG1 NRXN1 NRXN3 NSD2 NTN5 NUDT4 NUFIP1 NUP43 NUP93 NWD1 OOSP2 OR10H1 OR1L8 OR2B11 OR4D10 OR52A1 OR7C1 OSBPL5 OTULIN OXSR1 P2RY12 P2RY2 PALS1 PALS2 PAXBP1 PBRM1 PCCA PCDH10 PCK1 PDE3B PDE4B PDE7A PDZRN3 PEX5L PHAX PHF5A PHLDA1 PIAS2 PIK3AP1 PJVK PLAGL1 PLCL2 PLEKHA3 PLEKHB2 PLEKHF2 PLEKHG3 PLEKHO1 PLK5 PLSCR3 PLXNA4 POC1B POGK POGLUT3 POLD3 POLE2 POLE4 POLI POLR3C POU2AF2 PPDPFL PPFIA4 PPM1D PPP1CB PPP1CC PPP1R12A PPP1R12B PPP1R15B PPP1R3D PPP1R9B PPP2R2B PRDM6 PRKAR2A PRKCD PRKCG PRLHR PRMT2 PRPF18 PRR11 PRR13 PRR33 PRR5 PSEN2 PSG11 PSMD2 PSME3IP1 PSMG4 PTPN3 PTPRE PTPRJ PTPRM PTTG1IP PYHIN1 QRICH1 RAB2A RAB30 RAB40C RAB5A RAB6B RAD21 RAI1 RANBP3L RAP2B RAPGEF2 RAPGEF5 RARA RASEF RASGEF1A RBBP8 RBFOX1 RBM17 RBM38 RBM47 RBMXL2 RCHY1 RDH10 RDH13 RDX RETREG2 RGS5 RHOA RHOB RIGI RIMKLB RIPOR3 RMDN2 RNASET2 RNF19A RNF34 RNF43 RNF6 RNPC3 ROBO3 RPL17 RPL18A RPL27A RPL37A RPN1 RPP14 RPS6 RPS6KA1 RPS6KA5 RPSA RSBN1L RSPH3 RSPO1 RUFY4 S1PR2 SAMD4B SAR1B SASH1 SATB1 SAXO1 SBNO2 SCAF11 SCAND1 SCAPER SCGB2B2 SCNN1A SCOC SCYL1 SDHAF3 SEC11A SEC24D SEMA4D SEPHS2 SEPTIN12 SERPINE2 SETD2 SGK1 SH3BP4 SIDT2 SIMC1 SIPA1L1 SIRT1 SLC10A2 SLC14A1 SLC16A14 SLC16A7 SLC19A2 SLC22A7 SLC25A17 SLC25A19 SLC25A29 SLC26A2 SLC26A7 SLC27A6 SLC29A2 SLC2A14 SLC31A2 SLC35H1 SLC38A10 SLC38A2 SLC38A4 SLC39A12 SLC3A2 SLC41A3 SLC4A3 SLC6A1 SLC6A4 SLC8A1 SLC8B1 SLCO1A2 SLFN12L SLFN5 SLFNL1 SLITRK3 SMARCA4 SMC5 SMIM32 SMIM5 SNAP23 SNRNP40 SNRPN SNX33 SNX5 SOBP SOCS2 SOHLH2 SOWAHB SOX4 SP1 SPAAR SPATS2L SPECC1L SPMAP2 SPON2 SPRED1 SPRED2 SRA1 SRM SRP54 SRRM2 ST8SIA2 STATH STK11 STK25 STK36 STOML3 STRA6 STX4 STXBP6 SYMPK SYNE1 SYNPO SYT16 SYT5 SYTL2 TAF10 TAF1B TAF4B TAFA2 TAOK2 TAOK3 TAPBPL TAS2R8 TBC1D5 TBCEL TCF20 TCF21 TCF4 TCFL5 TCN2 TENT4A TEX9 TFEB TFG TGIF1 TGIF2 THSD7B THYN1 TIGD2 TIPE3 TIRAP TJAP1 TLCD3A TLX1 TMED3 TMEM106B TMEM123 TMEM128 TMEM132D TMEM14C TMEM165 TMEM183A TMEM200C TMEM205 TMEM235 TMEM243 TMEM250 TMEM63C TMEM64 TMOD3 TMPO TOLLIP TOP1 TPD52L3 TPM4 TPP1 TRAP1 TRIM2 TRIM3 TRIM5 TRIM56 TRMO TRMT10B TRMU TRNT1 TRPS1 TRPV3 TSC22D2 TSPAN4 TSTD2 TUBA1B TXNDC16 TXNL1 TXNRD2 TYR UBE2C UBE2D2 UBE2I UBE2K UBE2L5 UBE2M UBE2Q2 UBE2S UBTF UGDH UNC79 USH2A USP2 USP25 USP36 USP48 UTP18 UTS2B VAMP1 VANGL1 VCPKMT VDAC2 VEZF1 VGLL4 VIPR2 VPS36 VSX2 VTN VWC2 VWCE WDR1 WDR20 WDR45B WDR46 WDR55 WDR59 WDR74 WIPI2 WRAP53 XKR7 YPEL4 ZBED4 ZBTB20 ZBTB4 ZBTB7C ZDHHC21 ZFAND4 ZFP36 ZFP36L1 ZFPM2 ZFYVE9 ZMYND11 ZMYND8 ZNF146 ZNF177 ZNF200 ZNF248 ZNF26 ZNF267 ZNF311 ZNF32 ZNF366 ZNF432 ZNF433 ZNF438 ZNF503 ZNF514 ZNF529 ZNF559 ZNF570 ZNF571 ZNF585A ZNF644 ZNF672 ZNF677 ZNF687 ZNF706 ZNF724 ZNF747 ZNF800 ZNF821 ZNF841 ZP2 ZRANB3 ZSCAN23 ZSCAN30
Column: media-1.xlsx-S1_2_MPRA_Library_Variants-Gene
Caption: The reporter sequence for each allele was tagged with ten unique 10 bp barcodes (**Supplemental Table 1**)

Paper: PMC10635273 (part 1 of 2)
